Paper: PMC12436147 (part 3 of 3)
Gene lists read by software from the paper's tables and supplementary files (Rummagene). Names were converted to human gene symbols, whatever the organism studied; row order is not kept.

Column: 41380_2025_3032_MOESM1_ESM.xlsx-ST8-Unnamed_3
Genes (725): LSP1, ITM2A, AMBN, ITGA6, GPI, TNFRSF13C, GSR, CNTNAP2, C6orf58, SMPDL3A, AFAP1, REPS1, SULT2A1, PADI2, LY75, INHBB, ECM1, DNAJB2, GSN, DAAM1, PSTPIP2, CFB, GMPR, PDZK1, LRG1, C1QTNF5, DAG1, RAB6A, DENR, BTD, NXPH3, IRAK4, TIMP3, BID, TLR3, PARP1, WASL, ADGRE2, AMY1A, CST1, PNLIPRP2, CD58, YWHAQ, ATRN, IL4, HSD11B1, BANK1, PI16, C1QTNF9, KDM3A, HEXIM1, IL10RB, TPD52L2, CAT, CFI, EPHA1, TFF2, SERPINF2, HSPA1A, NUDC, SIGLEC1, ITGA2, PTPRM, NAGPA, IL31RA, RNASE6, PPM1B, REG4, PRDX2, FCRL3, RABEP1, PCDH1, F12, SIGLEC10, BMP10, HMCN2, ATP5IF1, CXCL10, POLR2A, SERPINA3, POF1B, LAT, GAL, VAMP8, TNFRSF4, CCL21, SCG3, CD3G, FCRL2, NAGA, SOD3, IGFL4, MAPK9, SAA4, DAND5, IL36R, ITGB6, MEGF10, LYVE1, RLN2, IRAK1, TNFRSF14, PSIP1, APOA2, CDON, SIRT1, ANGPTL4, DCTD, ADAM23, SERPINA5, BCL2L11, BNIP3L, YY1, TNFSF11, PALLD, EIF5A, ST8SIA1, CFHR5, PRKCQ, CCL24, SDK2, KLRD1, NFAT5, CLEC4D, CD72, F2, THSD1, NEDD4L, IL6, RABGAP1L, C3, GLA, QSOX1, TERF1, CD7, DIPK2B, SELENOP, CLIP2, LILRB4, SERPINB8, MAP2K6, EIF4G1, CDSN, AMY1B, ERMAP, RPA2, CPOX, IL17C, EIF4E, ITGA11, BACH1, CKAP4, CXCL12, TNFRSF11B, MOCS2, LAIR1, KRT19, IL12RB1, ZBP1, SRPK2, SEMA3G, CRISP3, LRRN1, CD276, CD200, SIRPB1, FGF20, CCL13, PKLR, NHERF1, DFFA, MYOM3, IL36G, CD300A, C1QL2, CTSE, AKR7L, CTBS, SLC39A5, TLR4, IL5, LGALS3BP, PRR4, HLA-DRA, SERPINA7, LY6D, SH2D1A, EPCAM, IL3RA, FCAR, ORM1, MZB1, APOA4, BLNK, GC, LPA, NUB1, IL18, SHH, RBPMS, APPL2, DNAJA2, IL5RA, TRAF2, SLITRK1, TGFB1, MICA, LGALS4, PDE5A, EPO, PRKG1, IL1A, SMPD3, GLOD4, CD84, KLKB1, ADD1, IL17RB, EGF, SLAMF7, ADAMTS4, ICA1, NPHS2, SERPINA6, SIT1, CR1, IDS, CTSO, WFIKKN2, NFATC1, TPSAB1, ARHGEF12, HGF, DNPH1, CD40LG, MRC1, F10, CGB8, SPON1, PDLIM7, NRTN, FUOM, PGF, FGF2, TNFRSF13B, DNER, GHR, ABO, BCHE, CFHR2, IL15, IL15RA, CLEC3B, MATN2, FGFR4, CLSTN2, ANXA1, LAP3, SCGB3A1, SERPINA4, AGER, MFAP4, FLT3LG, PZP, BAG4, APCS, CD48, TP53BP1, DDX4, TIPE2, PINLYP, SERPING1, CXCL3, MPIG6B, PTP4A3, SYAP1, FKBP1B, FABP9, CSF3, RNASE1, PGLYRP2, TOP2B, B4GALT1, F11, LAMP3, SPINK2, WAS, CXCL8, LGALS9, PTH1R, PF4, FST, MMP10, ADH1B, GNPDA2, PTX3, AGRN, CRKL, SERPINF1, AMN, FXYD5, PSPN, TSPYL1, UBE2Z, DECR1, NTF3, PAXX, SUSD5, CXCL6, ENPP7, DNAJB6, IL24, NCLN, TNFSF10, NBN, SCRIB, CD226, SERPIND1, IFNGR1, PDGFB, HEG1, MXRA8, TRAF3, MST1, TNFSF12, ANGPTL2, ITGAL, VEGFD, TBCA, C1R, JUN, TNFSF13, TANK, PAPPA, FGL1, NEXN, C8B, KLK7, MICB, LHPP, CXCL9, CSF1, TPT1, HCLS1, PROS1, COL5A1, FASLG, C1RL, IL16, GAPDH, GIMAP7, GOPC, LIFR, NME3, IL1RN, PGR, SFRP4, MGLL, ADAM12, VTI1A, RELB, WNT9A, NRGN, PROK1, ITIH1, IL17A, FGF6, LATS1, PRSS8, ERP29, CCL22, CFD, TNFRSF11A, BCR, DAPK2, CCL7, PRSS22, SPRED2, CLEC4G, BTN3A2, CD22, AMOT, TXN, SCGB3A2, ACE, CRIM1, TREML1, TBC1D5, PTRHD1, TCN1, VASP, MGMT, CTRC, MVK, ERBB3, KYNU, AHSG, C9, DTD1, BMPER, RNASE4, IL4R, ACTN4, CFH, CACYBP, CSH1, UROD, LCAT, IL12B, RIDA, TPSG1, COL9A1, OSM, PLXNA4, NEDD9, C5, GZMA, ACHE, DBNL, IFNLR1, IL21R, CSF2RB, DEFB103A, ENAH, TGFBR1, FGA, ANXA11, CCL11, APOB, SELPLG, DEFB103B, CD4, CEMIP2, NME1, SERPINC1, MKI67, C1QA, SPART, ADAMTS1, TGFA, EGLN1, MILR1, AGT, SLAMF1, CSF3R, B2M, IL11, CSF1R, IL10, DGKZ, CCL28, ESR1, GP5, EP300, IL10RA, IL12RB2, SELL, CCNE1, PNPT1, BCL2L15, ALDH3A1, RICTOR, APOD, ACYP1, CEBPA, PEPD, SAMD9L, TSC1, IL20RA, COLEC12, CCL20, MLN, APOF, MBL2, CD40, TP53I3, BABAM1, BSG, FCRL6, MEPE, GIPR, LTBR, VNN1, IL1R2, CD83, PTPN6, IL2RB, OLFM4, PIKFYVE, CHAD, STX8, PPBP, TGOLN2, GLI2, SPINK4, TLR1, KLRB1, PLG, SCGN, CHRDL1, F2R, EPHA4, SCRN1, HRG, LTO1, MMP1, AGRP, C7, ALPI, TNFAIP8, TTR, HDAC8, PLAUR, ADIPOQ, CD200R1, CKMT1A, PRELP, SPINT2, PRDX5, DPP10, SERPINI1, ROBO1, IL2, ACRV1, ENPP5, ICAM4, CASP2, TPP1, ESM1, UBXN1, DDI2, SPRY2, ANGPT1, IL17F, TRIM21, PIK3AP1, FOXO1, NCK2, GBP2, LRIG3, MANF, STX5, DAPP1, LY9, SERPINA1, CRLF1, GLRX5, CCL26, FCN1, PPP1R9B, ARHGAP45, SCGB1A1, PNLIP, MRPS16, TYRP1, CD160, IL36A, SEMA6C, TF, LGMN, PON1, PTPN9, ITIH4, S100A13, SNX15, C1S, AFM, PRKAB1, PREB, CELSR2, IL32, LMOD1, CLEC4C, PENK, PDIA3, MTDH, IL31, IFNG, EVI5, NFASC, CLEC7A, TREM2, HPCAL1, CA8, NHLRC3, PON3, IL13, FOXJ3, YTHDF3, PRDX3, PRR5, TNFRSF17, HGFAC, FSTL3, ASGR2, CST7, CCL3, SHBG, IL1B, FIS1, TRIM5, LAMA4, HLA-E, SMOC2, IL20RB, PTGES2, CGB5, CTSC, KLRF1, CD79B, GCHFR, NECTIN1, CD36, MYO9B, JAM3, CD70, CD5L, GZMB, ADA, APOL1, MDH1, SHMT1, UNC5D, ANKMY2, RALB, CPA4, ARTN, CLU, PSMG3, CLEC12A, FGF12, NDUFA5, CCL17, NELL2, CRHBP, APOA1, SNCA, ADGRD1, CD244, HIF1A, FGF5, PPL, A1BG, APOE, DBH, CFP, CCN2, OMD, FN1, NFATC3, CXADR, IL33, BTN2A1, CKMT1B, CEP164, GIT1, VEGFB, F13B, PSMG4, XIAP, EDAR, FOLH1, NT5C3A, DBN1, PLA2G4A, ACP1, C1orf56, CPB2, NCR1, CLEC4A, CASP9, IDO1, OSCAR, FGF19, AXIN1, SUMF1, RNF168, LTA, VASH1, RGS8, ST13, IL22RA1, CRELD2, IL18R1, EDNRB, PCBD1, PER3, AMY1C, FABP1, LZTFL1, SKAP2, MERTK, MCEMP1, IL17D, CRELD1, AOC1, GMPR2, NPHS1, RAB37, VEGFA, IL7, METAP1D, ARNT, DGKA, ISM1, PHYKPL, CSNK1D, CFHR4, RAP1A, NUMB, STX7, PLCB1, CXCL1, TNF, STAT2, CEACAM21, AKAP12, GALNT3, CXCL14, APOC1, FGF3, INSR, CCL25, CD6, NCF2

Column: 41380_2025_3032_MOESM1_ESM.xlsx-ST8-Unnamed_4
Genes (727): PZP, KLRB1, MAP2K6, IFNGR1, ADGRD1, TCN1, PAPPA, CRHBP, CLEC7A, FN1, TOP2B, PRKAB1, FGF12, SCRN1, GSR, DBH, ITGA11, IL10RA, TF, CXCL9, THSD1, PDE5A, PRR4, SIRT1, ARTN, PON3, FGFR4, C1R, CSF2RB, IRAK1, CRKL, DGKA, SMPD3, PPL, CXCL14, NECTIN1, HSPA1A, NCLN, FABP9, LGALS4, TLR1, CTBS, LY6D, STX8, PRDX3, ERP29, IL4R, IL20RB, MMP10, RBPMS, HSD11B1, TNFRSF11B, CCL20, SYAP1, PSTPIP2, MCEMP1, RAB37, SUSD5, JAM3, SLAMF7, GMPR, NUB1, NRGN, GLRX5, NEDD4L, EGF, TRIM5, FGF6, AKR7L, CSNK1D, IL10RB, ACHE, CLIP2, DEFB103B, WASL, IL32, FIS1, CKAP4, LY75, AGT, FLT3LG, PRSS22, PI16, IL36G, CTRC, INHBB, CD58, EVI5, FGA, NFAT5, PDIA3, AHSG, RLN2, CLEC4A, VAMP8, CDSN, CCL7, IFNG, MGMT, GAL, TNFSF12, DGKZ, PTH1R, GCHFR, RABGAP1L, VASH1, BACH1, FOXJ3, JUN, CCL28, CD40LG, LPA, CD79B, IL17D, C8B, CD6, APOE, ITGA2, F12, APPL2, MBL2, CD200R1, CCL21, KYNU, RNASE6, IL18, TP53I3, ACTN4, BCHE, ANGPTL4, TREML1, ITIH4, CLEC4C, CSF3, MICA, PCBD1, TIMP3, IL22RA1, ABO, C1QL2, MRPS16, DNPH1, PIKFYVE, FOXO1, PON1, F10, TXN, IL12RB2, LAMA4, NXPH3, BAG4, TPD52L2, NCF2, SERPIND1, IL13, OMD, GLOD4, CD7, FKBP1B, PNLIPRP2, BNIP3L, FABP1, CLSTN2, PSMG3, CASP9, ANXA11, GIMAP7, EP300, PER3, WFIKKN2, UNC5D, CGB8, SERPINA4, LSP1, MERTK, STX5, IL15, PTRHD1, CFP, HEXIM1, RABEP1, LAT, DAND5, EPHA1, LGALS3BP, VEGFB, AOC1, INSR, CKMT1B, SERPING1, CKMT1A, MFAP4, PADI2, FCRL3, DPP10, ADAM23, DNAJB2, PLXNA4, GAPDH, CD160, TNFRSF4, IL17A, KLKB1, SRPK2, VTI1A, SCGB1A1, C1QTNF5, RIDA, IL24, POLR2A, IL12B, NCR1, IL11, CCNE1, CXCL8, NME1, IDO1, MXRA8, CLEC4G, RPA2, SERPINB8, BCL2L11, SPON1, IL12RB1, CDON, GIPR, ANKMY2, DCTD, CPA4, TBC1D5, CCL3, SIGLEC10, TFF2, CGB3, TGFA, PRDX2, PNPT1, PLAUR, SCGB3A1, TP53BP1, PRSS8, CFHR5, FGF19, NTF3, PARP1, MTDH, CCL17, TNFRSF14, IL36A, NFATC1, ITGAL, PCDH1, CD200, CD72, UBE2Z, CD4, PEPD, PRKG1, CEACAM21, CXCL12, EPHA4, SCG3, CD3G, CCL13, SCRIB, SLC39A5, PINLYP, SIGLEC1, IL1A, HDAC8, LTBR, REG4, EDAR, GOPC, NT5C3A, ST13, ADAMTS4, DIPK2B, FXYD5, IL5, TLR3, HCLS1, SDK2, YTHDF3, CPOX, ITGB6, LGALS9, B2M, FCN1, CD70, F2, ALDH3A1, TSC1, IL15RA, DENR, MICB, SKAP2, IL36R, FCAR, NFASC, DAPP1, NAGPA, C5, PDLIM7, FGL1, CRISP3, NHLRC3, EIF4E, SOD3, ISM1, WNT9A, IL6, CRLF1, IDS, SPRY2, CD276, UROD, RNASE1, BMP10, ACYP1, PALLD, CHAD, CAT, PTX3, VNN1, MRC1, DNAJA2, KLK7, IL31RA, ZBP1, WAS, ANGPT1, BSG, CCL25, CSH1, EPO, ARNT, IRAK4, ANGPTL2, TIPE2, SERPINF1, TTR, YY1, NELL2, HGFAC, PKLR, SUMF1, SPRED2, TLR4, RAP1A, RGS8, DAAM1, KRT19, CD22, BID, TSPYL1, GZMA, NHERF1, PGLYRP2, PRDX5, SHMT1, CPB2, IL16, CXCL6, DAPK2, MANF, ALPI, C7, AMY1C, CD83, BTN2A1, SLITRK1, XIAP, HGF, FUOM, SIRPB1, PROK1, HLA-DRA, LRRN1, FST, DNAJB6, LZTFL1, FCRL6, PIK3AP1, SNCA, FSTL3, CD84, GPI, SEMA6C, SCGB3A2, NRTN, S100A13, ICA1, TNFSF11, APOF, MOCS2, AFM, GP5, DFFA, ACE, TNFAIP8, IL5RA, ICAM4, ADGRE2, SERPINI1, SERPINA7, LAMP3, ACP1, MGLL, CXCL10, SERPINC1, MMP1, COLEC12, DNER, CLEC12A, EDNRB, BANK1, RELB, AKAP12, C9, SIT1, TGFB1, ASGR2, PRELP, PPP1R9B, POF1B, PTPN9, PDZK1, IL20RA, CA8, MDH1, DBN1, CLEC3B, CD5L, ESR1, PENK, TNFSF10, CCL26, DTD1, MVK, CFI, C1QTNF9, RNF168, SFRP4, A1BG, IL1RN, ENPP7, IL17RB, LTO1, IL7, SH2D1A, NPHS1, MLN, QSOX1, C1RL, SELPLG, APOC1, NME3, APOB, PLG, EIF5A, PRR5, FCRL2, TGOLN2, PPBP, ADAMTS1, APCS, HLA-E, AXIN1, AMOT, CXCL1, CFHR2, EPCAM, NUDC, CCL24, MARS1, IL1B, F11, PNLIP, PSPN, IL33, SMPDL3A, ITIH1, IL2, YWHAQ, CD48, SERPINA5, BABAM1, BLNK, GC, IL18R1, GALNT3, SPINT2, ROBO1, CSF1R, HMCN2, CCL11, CSF3R, C1S, AMBN, KLRD1, ANXA1, ADAM12, PSIP1, APOL1, CD40, SERPINA3, CELSR2, APOA4, ORM1, LATS1, IL31, STAT2, EGLN1, AMY1A, SEMA3G, IL17C, FASLG, CGB5, CTSE, PF4, TNFRSF11A, DECR1, COL9A1, PTP4A3, HEG1, PTPRM, TPT1, VEGFA, CST7, ERMAP, CASP2, IL4, CFD, C3, SERPINF2, VEGFD, SHBG, F13B, CEBPA, ITGA6, NCK2, PREB, CLEC4D, ESM1, CD300A, LY9, TRAF2, BTD, SERPINA1, B4GALT1, FGF5, CR1, GNPDA2, TNF, F2R, ADIPOQ, MEPE, MYOM3, OSM, GLI2, PHYKPL, COL5A1, CD226, GBP2, AGRN, NPHS2, AMY1B, APOA1, DEFB103A, ST8SIA1, HPCAL1, STX7, IL2RB, EIF4G1, BMPER, CFHR4, TERF1, CEP164, NEDD9, MATN2, LAIR1, SHH, CXCL3, TPP1, SLAMF1, SAA4, SPINK4, ITM2A, IL1R2, ADD1, ADH1B, MYO9B, LILRB4, C6orf58, ENAH, CCN2, TNFRSF17, NFATC3, CRIM1, CTSO, TYRP1, KLRF1, CSF1, CD36, PTPN6, LTA, SNX15, AGER, LRG1, CTSC, MEGF10, AFAP1, LIFR, TREM2, IKBKG, UBXN1, CEMIP2, OLFM4, C1orf56, TRAF3, TNFRSF13B, REPS1, TRIM21, CHRDL1, FOLH1, CCL22, PDGFB, GIT1, GMPR2, MILR1, LRIG3, OSCAR, FGF20, KDM3A, CRELD2, TPSAB1, SERPINA6, HIF1A, ECM1, GLA, TPSG1, IL10, DDI2, MKI67, AGRP, GSN, LCAT, NAGA, FGF2, ATRN, IL17F, CNTNAP2, ERBB3, APOA2, ENPP5, SMOC2, TBCA, CXADR, ACRV1, CFB, PGR, TNFSF13, CLU, CACYBP, RAB6A, MPIG6B, PRKCQ, PLCB1, C1QA, VASP, ARHGAP45, CRELD1, TGFBR1, GZMB, BCR, IFNLR1, MZB1, LMOD1, NUMB, LHPP, SELL, PTGES2, LGMN, LAP3, ARHGEF12, RNASE4, PSMG4, SPART, TNFRSF13C, NEXN, SULT2A1, ADA, TANK, CFH, PGF, RICTOR, PLA2G4A, IGFL4, DDX4, METAP1D, ATP5IF1, MAPK9, HRG, PPM1B, AMN, FGF3, BCL2L15, RALB, SAMD9L, IL21R, BTN3A2, DAG1, SELENOP, APOD, GHR, SPINK2, CD244, LYVE1, SCGN, NDUFA5, NBN, DBNL, IL3RA, MST1, PROS1, CST1

Column: 41380_2025_3032_MOESM1_ESM.xlsx-ST9-Supplementary_Table_9_Therapeutic_tractability_of_immunological_genes_identified_as_potentially_causally_implicated_in_neuropsychiatric_conditions; 41380_2025_3032_MOESM1_ESM.xlsx-ST9-Unnamed_1
Genes (29): BTN2A1, KLRB1, SELENOP, DNPH1, APOC1, CHRDL1, RABEP1, PDIA3, AGER, FCN1, CR1, ANXA1, EP300, DNER, GCHFR, MYOM3, CEBPA, CD40, EVI5, SERPINI1, PRSS8, NAGA, ACE, SCRN1, RABGAP1L, AMN, SERPING1, TNFRSF17, PAPPA

Column: 41380_2025_3032_MOESM1_ESM.xlsx-ST10-Unnamed_10
Genes (5): SERPING1, CD40, AGER, TNFRSF17, ACE

Column: 41380_2025_3032_MOESM1_ESM.xlsx-ST11-Supplementary_Table11_Colocalisation_findings_for_sets_of_different_QTL_types_that_showed_evidence_of_effects_on_the_same_neuropsychiatric_condition
Genes (5): DNPH1, NAGA, PDIA3, ACE, CD40

Column: 41380_2025_3032_MOESM1_ESM.xlsx-ST13-Unnamed_2
Genes (742): AMY1B, MRPS16, PALLD, ANGPTL2, MBL2, MEPE, HRG, PDE5A, GNPDA2, CEMIP2, FCRL2, CD3G, KDM3A, NUMB, STX7, PTH1R, APOA2, WASL, PRSS22, NAGPA, C1orf56, ACRV1, PLAUR, CLEC12A, MEGF10, ERP29, TGFB1, MST1, IL17C, RELB, TYRP1, TSC1, FXYD5, GIT1, GAPDH, SUSD5, DEFB103B, ENAH, ADIPOQ, FGF5, SCGN, LY6D, NT5C3A, ANGPTL4, CLU, PRDX2, SERPINC1, CTSC, CXCL8, CLEC4A, IL20, PLCB1, ITM2A, ITIH1, ADAM12, MDH1, DAPK2, ATP5IF1, PTX3, GMPR, APOB, NEDD4L, SERPINI1, IL10RA, RABEP1, TFF2, BLNK, IL10, AMY1A, IDS, CPOX, AFAP1, RAP1A, CLSTN2, LHPP, HSD11B1, DPP10, MMP1, NHLRC3, EPHA1, CD5L, SERPINA1, TNFRSF13B, SPRED2, IL11, A1BG, SERPING1, IL10RB, GMPR2, IRAK4, NDUFA5, GLRX5, ST8SIA1, TNFRSF11A, ITGA2, EIF5A, SPINK2, CRIM1, IL5, PTPRM, B2M, SAA4, IL31RA, GC, CCL28, C1QTNF9, PTPN9, BCL2L11, PLA2G4A, TANK, CD22, CKAP4, F12, CST1, CTRC, ITGA11, GZMA, OLFM4, SLITRK1, APOA1, CELSR2, CSF2RB, SAMD9L, IFNLR1, SDK2, IL1RN, LAT, CGB8, MCEMP1, TPT1, NFASC, IL1R2, CSF1, BTD, NRTN, IL12RB2, FGF19, MICA, ECM1, PDZK1, GLI2, FOXO1, RNASE6, LZTFL1, CRLF1, AGRP, SERPINF1, RABGAP1L, NCR1, BCL2L15, CCL17, UNC5D, ERMAP, PNLIP, TNFRSF13C, PTPN6, PRDX3, SUMF1, IL21R, PINLYP, MAP2K6, KLK7, CD40, TGFBR1, TPSAB1, CACYBP, NRGN, CGB3, RICTOR, HIF1A, IL4R, CASP2, IL22RA1, ACE, TREM2, KLRD1, POF1B, CXCL14, PIKFYVE, PPL, SIGLEC10, OSM, WNT9A, PON1, ORM1, SERPINA5, EDNRB, DGKZ, SMPD3, NBN, YY1, FLT3LG, F10, DEFB103A, TOP2B, MFAP4, GIPR, JCHAIN, MILR1, GHR, IL16, DFFA, CFHR5, EVI5, PLXNA4, CD7, ADAM23, CAT, PENK, CD276, DENR, BNIP3L, CRHBP, NFAT5, TRAF2, ASGR2, KLRB1, QSOX1, ARNT, IL33, TGFA, DDI2, MGMT, IL6, GOPC, CDSN, CCL22, PAPPA, ADGRE2, IL20RB, ADD1, NPHS2, TSPYL1, GLA, C1QA, PARP1, EPCAM, VASH1, NHERF1, TIMP3, SH2D1A, ADH1B, F2R, CD300A, XIAP, RNASE1, IL24, VAMP8, MATN2, IL36G, NAGA, ACHE, FGF12, YWHAQ, CA8, CD6, HGF, ENPP5, ACP1, IL32, PGR, IL5RA, DDX4, AHSG, GCHFR, SIRPB1, CNTNAP2, SMOC2, S100A13, HS6ST2, FGF6, EIF4E, CD200R1, IL1A, NFATC1, VTI1A, ANKMY2, CCL24, THSD1, CPB2, BSG, DAPP1, MTDH, ICAM4, SKAP2, SPINK4, IL4, CEACAM21, TNFSF11, SIGLEC1, LTO1, DNAJB2, DNAJB6, MANF, HLA-E, TCN1, CD83, C5, RPA2, PF4, CEBPA, PSIP1, AMBN, LAP3, ARTN, TPSG1, IFNGR1, PSPN, DGKA, IL1B, CLEC4D, APOE, RGS8, SHH, BACH1, BCHE, CXCL12, PRR4, SERPINA7, PGF, FGF3, REG4, TBC1D5, GSR, IL18, IL17F, NME1, LRRN1, CCNE1, STX5, PZP, ERBB3, TBCA, ICA1, PAXX, EGF, STAT2, LGALS9, SELPLG, LCAT, FIS1, PRSS8, CD70, CRELD1, GAD2, DDX39A, ATRN, NUB1, STX8, TNFAIP8, SCRN1, SNCA, APCS, IL20RA, CTBS, PSMG3, C6orf58, ADAMTS1, CASP9, CLEC3B, CSNK1D, CR1, FGF2, SFRP4, MLN, VEGFB, CPA4, ZBP1, REPS1, AGRN, PHYKPL, CCL26, PRKCQ, TXN, TNFRSF17, TNFSF13, PNPT1, NEDD9, DIPK2B, CLEC4C, SPINT2, UBE2Z, FGFR4, DNPH1, APOA4, CCN2, SIRT1, FCRL6, HCLS1, BABAM1, CDON, DAND5, ABO, FSTL3, SERPINB8, SEMA6C, LILRB4, PKLR, SNX15, LAMA4, PON3, EPHA4, CFB, TRIM5, SPRY2, TNFSF12, F13B, SSBP1, GZMB, IL12RB1, CCL3, CST7, CKMT1A, RNF31, IL31, CSF3R, BTN2A1, ACTN4, PRKG1, C1RL, AGER, PTRHD1, SERPINA3, SELENOP, NFATC3, ADAMTS4, ADGRD1, UBXN1, SRPK2, ISM1, IL15RA, LMOD1, SOD3, CLEC4G, IGFL4, TNFRSF11B, PROS1, SULT2A1, MVK, PREB, RIDA, RBPMS, CFI, C1R, SLAMF1, CXCL3, APOD, CXCL10, LGALS3BP, DAG1, CD79B, CRISP3, FGF16, BAG4, NCK2, SERPINA6, PRDX5, IL2, VASP, CFH, IL36A, SHMT1, CCL23, APOL1, COL9A1, GIMAP7, ADA, LRG1, TNF, FCAR, VEGFD, LY9, C1QTNF5, ITGB6, HGFAC, MOCS2, MAPK9, SERPINF2, TGOLN2, CXCL17, IL17D, NUDC, TNFSF10, GBP2, SYAP1, B4GALT1, MYOM3, SMPDL3A, ESM1, CHRDL1, LGMN, PPBP, CGB5, IL3RA, RLN2, BCR, C7, CD40LG, CEP164, CD160, EIF4G1, ARHGEF12, AXIN1, LPA, C9, FCRL3, GPI, AMN, NPHS1, LAIR1, NCLN, EPO, SCGB3A1, CRELD2, VEGFA, C8B, KYNU, EDAR, BMP10, APPL2, IRAK1, SLC39A5, LIFR, MYO9B, ROBO1, FKBP1B, TLR1, IKBKG, FOLH1, IL2RB, BMPER, OMD, IFNG, ENPP7, PSTPIP2, ESR1, PDIA3, MPIG6B, CD226, LTA, PGA4, NEXN, AOC1, CLIP2, CD72, FCN1, TREML1, PNLIPRP2, TIPE2, AKAP12, WFIKKN2, PRR5, CD200, CCL25, ACYP1, NXPH3, DBNL, DAAM1, SPART, TTR, SEMA3G, NCF2, CXCL6, PSMG4, NME3, SCRIB, IL7, FUOM, COLEC12, CSH1, C1S, HMCN2, PTGES2, MMP10, CCL20, TLR4, SCG3, EGLN1, HEXIM1, BTN3A2, CD244, FGA, MERTK, FGF20, BANK1, CKMT1B, CXCL1, HEG1, UROD, FASLG, IL17RB, ST13, KLKB1, HPCAL1, PPP1R9B, CD58, ITGAL, FN1, SCGB1A1, KRT19, TNFRSF4, ARHGAP45, PI16, APOC1, LGALS4, CD4, JAM3, NTF3, INHBB, MRC1, SELL, IL17A, PRKAB1, GP5, CFD, TRAF3, RAB37, ALDH3A1, INSR, IL18R1, IDO1, AMOT, LYVE1, CFHR2, CXADR, MICB, PRELP, FST, HDAC8, DCTD, C3, PCDH1, MZB1, RNF168, MKI67, DTD1, CCL11, F2, NELL2, JUN, TERF1, HLA-DRA, PER3, CTSE, SPON1, GLOD4, CD36, WAS, ANXA11, LRIG3, LY75, LATS1, YTHDF3, LAMP3, AGT, TPD52L2, CCL4, SHBG, BID, IL12B, CHAD, IL13, PEPD, CSF3, COL5A1, MXRA8, ZNF174, FOXJ3, CFHR4, F11, CTSO, AMY1C, OSCAR, HSPA1A, LTBR, APOF, PTP4A3, CCL7, DNAJA2, KLRF1, ITGA6, GAL, IL36R, SERPIND1, POLR2A, NECTIN1, CXCL9, METAP1D, SERPINA4, TP53I3, PIK3AP1, PROK1, RALB, ANGPT1, CD84, FABP1, C1QL2, VNN1, PLG, SIT1, CD48, FABP9, TLR3, LSP1, MGLL, CRKL, SLAMF7, TPP1, PCBD1, PDGFB, CLEC7A, PDLIM7, CCL13, TRIM21, DECR1, RNASE4, CCL21, EP300, IL15, TP53BP1, ANXA1, CSF1R, AFM, GSN, GALNT3, RAB6A, PADI2, FGL1, AKR7L, NPPC, PGLYRP2, CFP, MARS1, TNFRSF14, SCGB3A2, TF, ITIH4, PPM1B, ALPI, DNER, DBN1, DBH
